Paper: PMC7970004
Gene lists read by software from the paper's tables and supplementary files (Rummagene). Names were converted to human gene symbols, whatever the organism studied; row order is not kept.

Column: fneur-12-601307.nxml--Gene
Caption: in the mitochondrial DNA of the family investigated in this study was shown in **Table 1**  mtDNA variants in a Chinese family with Leber's hereditary optic neuropathyD-loop12S rRNA16S rRNAND1tRNA GlnND2CO1ATP8ATP6CO3ND3ND4ND5ND6Cytb
Genes (8): MT-ATP6, MT-ATP8, MT-ND1, MT-ND2, MT-ND3, MT-ND4, MT-ND5, MT-ND6
